Gene lists read by software from the paper's tables and supplementary files (Rummagene). Names were converted to human gene symbols, whatever the organism studied; row order is not kept.

Genes (13): CALCA, CCL2, CCL5, IL10, IL13, IL17A, IL2, IL3, IL4, IL5, IL6, IL9, VEGFA
Column: au5c00187_si_001.pdf-5-Unnamed_0

Paper: PMC12117460
